Source: Rummagene, which extracts columns of genes from supplementary tables. Genes are given as human symbols even where the study used another organism, and not in the table's order.

Genes (11): DRD4, DDC, MAOA, DRD1, COMT, DBH, DRD2, TH, DRD3, DRD5, SLC6A3
Column: v1.xml-Table_1-Unnamed_0

Paper: PMC5026897
